Paper: PMC10405431
Gene lists read by software from the paper's tables and supplementary files (Rummagene). Names were converted to human gene symbols, whatever the organism studied; row order is not kept.

Column: JEM_20230133_TableS2.xlsx-Sheet1-Table_S2_The_colitis-related_gene_set
Genes (620): NDRG4 MBL2 ABHD3 SLU7 JAK3 LCN2 IRF6 CCL25 TLR9 MMP19 PSMB10 B3GAT1 BPI CD40LG ADSL CD80 ASAH2 CFB JUN DEFA6 RAG2 OR10A4 CHI3L1 P2RY13 PPP2R5E PLG HLA-E CALCOCO2 BLTP1 GBGT1 IL13RA2 CLDN1 CHST2 PPBP TREM1 OR10T2 DNMT3B NOD1 VCAM1 RAB7A HMOX1 TLR2 ADAD1 GPX1 HSD17B10 LYZ FERMT1 MLNR FUT8 LRP6 GOT2 MTHFR ATG16L1 CARD8 RETN ACAT2 FGF10 NCAM1 FTH1 IL10 PINX1 XBP1 CXCL5 PHACTR3 GSTT1 OVGP1 AQP8 ITPA SI DUSP11 TNFRSF11B VPS26B GGT1 PDIA4 FGF2 FCGBP FLOT1 ABCF2 IL18R1 CX3CL1 BEST4 ATG14 NR1I2 HMGB2 WNT5B LCT B2M PARD3 RNF216 MMP2 RETNLB REEP5 CTLA4 DEFB4A MUC19 NTS ALPP KCNN4 NRAS MICB PTGDR2 LTA BSN APC BAX OR4F29 NQO1 MAST3 FCGR2A HNRNPAB VIP MED13L ORM1 SEL1L IFI35 ACD CCN2 CCL20 ATG10 GSTA2 TGFB1 SUSD6 SLC11A1 AZU1 STAT4 CPB2 PIK3R4 TCERG1L SLC22A5 EBI3 BTN3A3 TRAF5 RAB12 MED28 CXCL1 CD83 HLA-A MMP12 LTF LTB4R UBE2L3 ZFP90 SELP CLDN4 RIPK2 CMA1 CCL2 CCDC33 IL2RB PROS1 MUC2 HSPA4 PPP1R14A IL10RB IL1B GLG1 CD68 ALPI TRAIP IFNB1 MMP7 TACR1 SOCS3 ICAM1 IL2RA RUNX3 FTL IDO1 GNA12 CLDN7 GNG11 RER1 NPS PCNA F8 SAA1 IL10RA CXCL9 SERPINE1 S100A9 ALB IL6 KCTD7 FILIP1 MST1R KLRK1 CCR9 NFKBIA CXCR1 DNAJB5 IL4 HP ACSM3 PTGS1 CLDN5 IL7 GSTA4 SLC22A4 OR5V1 VDR CASP3 PTPRS IL1A IGF1 PTGER4 CD44 VEGFA IL13 TST DMBT1 ODC1 FHIT F5 DEFA3 RNASE3 PCLAF MRAP MMP9 CARD9 CDKN1A ECM1 PTPN11 BCL2L1 TNC NKX2-3 MPO MMP28 HNF4G PPARG KLRB1 LILRA2 SLC26A3 PSMG1 MYO9B MLH1 FAF2 HECA ICAM2 NFKB1 DNM2 NLRP3 IL17F IFNA1 TACR2 ICAM3 HBA2 PRDM1 FKBP15 THBD SAMD14 CRHR1 IL33 CCL21 NOS2 KHDRBS3 POMC PRRC2A ESAM MEP1A PTPN2 CD4 NOL3 MLN KMT5B IL22 CXCL6 GP2 BAZ1A HLA-DRB4 TLR5 IL2 RAVER2 CAT IRF5 TNFRSF6B CXCL10 SLPI SPART F13A1 CRP MDH2 IL1R2 STAT6 PPP3R2 PGF IL4R HLA-DRB1 IL21 PGLYRP4 TLR4 GOT1 SBNO2 SPMIP8 SERPINC1 FUT4 CD209 CRH CCNY NT5C TAC1 AREG REG3G CSF2 CCND1 MUC1 HELB MMP3 CD19 A1BG CXCL11 CXCL12 CLEC2D TBXAS1 KLK1 IL17A ORMDL3 BTNL2 LEP VNN1 NCOR2 NLE1 CALCA DAGLB FASLG CD40 HNF4A EZH1 MUC5B CXCL2 DUOXA2 GSTA1 PGLYRP3 CLDN12 SELE IL23R VWF MADCAM1 PTPRD P4HA2 S1PR1 TRNAU1AP CCR6 GSTM1 CD1D OTUD4 NAT1 MUC6 ITM2B CEP290 PKM PLBD2 ENPP7 SLC9A3 SOS2 CDX2 ELAVL3 NELFCD RTP1 ITGAL TFF1 F2 NFATC2 GSDMB FUT7 IL18RAP MIF SLC6A14 CCL8 TNFRSF1A CABIN1 PGLYRP2 RORC ITGA4 SEC16A IL20RA IL23A FOXP3 TNFRSF1B DNTT PLEK2 ZNF365 CFLAR CA2 TP53 NELL1 IRAK3 HLA-C KRAS ACAP1 CD163 TJP1 CXCR3 TLR3 IL18 TRPV1 HERC2 REG3A DEFB104B SAMSN1 CCR3 TFRC CD5 CAMKV CHGA MEFV GPX5 CYLD KNG1 HBA1 ITGB2 REG1A AQP10 CLDN18 ADAM17 CEACAM6 TOLLIP ANKRD55 MS4A3 RPL26L1 ACADS ZMIZ1 PKLR CD55 HPR LRATD1 NGFR LBP JAK2 NR3C1 CTSG IL20RB P2RX5 HDGF REL HSF2 TUFM SELL MYD88 ANXA1 IL17REL FKBP4 MBTPS1 UCP1 ICOSLG UBE4A TLR6 IL1RN PTPRN2 DEFB114 S100Z CD79A F2RL1 ALPL GATA3 TFF2 CD34 IL22RA1 CD276 KPNA4 WASHC4 NFKBIZ CX3CR1 LACC1 ITGAM MORC4 RARRES2 TF LY96 RPL26 CD69 NOTCH1 STAT3 TNFAIP3 SLC16A1 ALOX5 CDHR2 HRAS CLDN8 PSME2 GNAI2 DKK4 NIT2 F3 DERL3 HMGB1 CSN1S1 FZD5 TBX21 BSG TFF3 FAM107A PTGS2 IL15 CCL11 LYRM4 MICA PTPN22 SERPINA4 CCR5 ABCB8 LAMB1 IL18BP REEP6 OCLN CCL26 HLA-B CLDN2 AKT1 DECR1 CXCL8 CIBAR2 TIMP1 TSLP CLDN14 GPX4 CEACAM8 PSKH1 DEFB1 RNF186 PER1 FGF7 MUC12 IL16 EYA4 CDKN2A PRF1 GNPTAB HLA-G RHOD MMP1 ELANE TLR1 GSTA3 PTH IL32 PYY S100A12 MORN2 MMP26 ENO1 NEU2 SLC15A1 HSPD1 S100A8 SETD1A PLA2G1B ARPC2 COL1A2 ITGAE LGALS3 CD86 SPINK4 CCL3 BGLAP PTPN12 MST1 IRF1 EXOSC1 TNFSF15 APOLD1 DVL2 GZMA NOD2 MYLK TPM1 REG4 CLDN3 BRINP3 SOD2 TPMT ACAT1 GZMB MUC3A PNN TRIM31 IFITM1 STAT1 SERPINA1 CCR7 IRGM EPX IL11 PLA2G2E CD27 CDH1 CHRNA4 PPIE PRTN3 OTUD3 GAST P2RY6 DEFA5 SRPRA MSH6 SIGIRR PSD RAB13 NCF4 ALPG ABCB1 GSTT4 MMP10 GUSB CXCR2 MSH2 DLG5 TTR MIEN1 SEMA5A ULK2 SST NAT2 MUC4 TNF IFITM3 IFNG CATSPER3 UCN SPHK1 FIS1
